Paper: PMC8674726
Source: Rummagene, which extracts columns of genes from supplementary tables. Genes are given as human symbols even where the study used another organism, and not in the table's order.

Column: Table4.XLSX-A-Unnamed_4
Caption: Click here for additional data file
Genes (15): CA14, CD1A, FASLG, GORAB, HAO2, MAGI3, MCM6, MGST3, NOS1AP, PBX1, PRKAB2, PSMA5, SELP, THEM4, VANGL1

Column: Table4.XLSX-B-Unnamed_4
Caption: Click here for additional data file
Genes (19): CD1A, COPA, FASLG, GJA8, GORAB, HAO2, IVL, MAGI3, MCM6, PBX1, POU2F1, PRKAB2, PRRX1, SELP, SYPL2, TBX19, TRIM33, UHMK1, VANGL1
